Source: Rummagene, which extracts columns of genes from supplementary tables. Genes are given as human symbols even where the study used another organism, and not in the table's order.

Genes (6): COL1A1 COL1A2 COL3A1 COL5A1 FN1 SPARC
Column: 12885_2022_Article_9736.nxml--Gene_Symbol
Caption: a PPI network in STRING (Fig. 3a). The analysis of this network on Cytoscape 3.8.**2**  Topological parameters for the six central CAF markersCOL3A1FN1COL1A2COL1A1COL5A1SPARC

Genes (82): AKR1B10 AKR1C1 AKR1C2 ALDH3A1 ALDOB APOC1 ASPN ATP4A ATP4B AZGP1 BGN CAPN9 CCKBR CDH11 CKMT2 COL10A1 COL1A1 COL1A2 COL2A1 COL3A1 COL4A1 COL5A1 COL5A2 COL6A3 CPA2 CYP2C18 CYP2C9 CYP3A5 DGKD ECT2 EPB41L4B ESRRG ETNPPL FAP FBN1 FN1 FOLR1 GKN1 GPRC5C HDC HMGCS2 HPGD IGF2BP3 IGFBP7 INHBA KCNJ15 KCNJ16 LGALS1 MAL MEST MFAP2 MT1E MT1F MT1G MT1H MT1M MT1X MYRF NEDD4L NID2 NNMT NQO1 OLFML2B PBLD PLAAT2 PLLP PMEPA1 PXMP2 RAB31 RARRES1 SERPINH1 SFRP4 SPARC SPP1 SULF1 THBS1 THBS2 THY1 TIMP1 TMPRSS2 UBL3 VCAN
Column: 12885_2022_9736_MOESM1_ESM.docx-1-UPREGULATED_GENES
Caption: We analyzed four GEO expression profiling datasets (GSE**1**)  Additional file 1: Table S1. Characteristics of the GEO datasets used in the study. Table S2. Molecular functions of the differentially expressed genes in gastric cancer. Table S3. Functional enrichment analysis of the upregulated genes. Table S4. Functional enrichment analysis of the downregulated genes. Table S5. Topological parameters for the connected nodes in the protein-protein interaction network. Table S6. The KEGG pathways enriched at each module. Table S7. Parameters of the multivariate Cox proportional regression model for CAF with CAF marker genes. Table S8. Parameters of the multivariate Cox proportional regression model for CAF with two CAF gene signatures. Table S9. Parameters of the multivariate Cox proportional regression model for CAF with integrin α4β1 subunits. Table S10. Parameters of the multivariate Cox Proportional regression model for CAF with ITGA4 partners as covariates

Genes (45): AKR1C1 AKR1C2 ASPN ATP4A ATP4B BGN CAPN9 CDH11 COL10A1 COL1A1 COL1A2 COL2A1 COL3A1 COL4A1 COL5A1 COL5A2 COL6A3 CYP2C18 CYP2C9 CYP3A5 FAP FBN1 FN1 GKN1 IGFBP7 KCNJ15 KCNJ16 LGALS1 MFAP2 MT1E MT1F MT1G MT1H MT1M MT1X NID2 SERPINH1 SFRP4 SPARC SPP1 SULF1 THBS1 THBS2 TIMP1 VCAN
Column: 12885_2022_9736_MOESM1_ESM.docx-4-Gene_Symbol

Paper: PMC9229147
